Gene lists read by software from the paper's tables and supplementary files (Rummagene). Names were converted to human gene symbols, whatever the organism studied; row order is not kept.

Genes (17): PCNA, CDK6, DDX11, RB1, CDK5R1, MCM4, CCNH, CUL1, CDK4, MCM3, RBL1, CCND2, CDKN2B, SKP2, CDKN1A, CDK2, MCM5
Column: jcmm0016-2208.nxml--Unnamed_0
Caption: or down-regulation in the presence of AMTC was comparable between U937 and Jurkat cells (**Table 3**)  Cell cycle gene expression in Jurkat and U937 cell lines cultured with AMTCP value−2.30CCNHCCND2CDK2CDK4CDK6CUL1SKP2RBL1*MCM3MCM4MCM5PCNADDX11CDK5R12.00CDKN1ACDKN2BRB1**

Genes (18): CCNH, RBL1, CDKN1A, OCA2, SKP2, CDK2, CCND2, CDK5R1, RB1, CDK6, MCM4, PCNA, CUL1, DDX11, MCM3, CDKN2B, CDK4, MCM5
Column: jcmm0016-2208.nxml--U937

Paper: PMC3822990
